Paper: PMC6387290
Gene lists read by software from the paper's tables and supplementary files (Rummagene). Names were converted to human gene symbols, whatever the organism studied; row order is not kept.

Column: ijms-20-00651.nxml--Name
Caption: performed using specific forward and reverse primers (4M 5’- and 3’-primer/reaction) (Table 1 and **Table 2**)  Sequences of primers (human) used in quantitative real-time PCRMMP-2ReverseMMP-3IL-1IL-17IL-22GAPDH
Genes (6): GAPDH, IL17A, IL1B, IL22, MMP2, MMP3
